Gene lists read by software from the paper's tables and supplementary files (Rummagene). Names were converted to human gene symbols, whatever the organism studied; row order is not kept.

Genes (19): LYRM4 NFU1 IBA57 HSPA9 NFS1 ISCA1 ACP1 SLC25A37 ABCB7 ISCA2 NUBPL GLRX5 SLC25A28 HSCB BOLA3 FDXR FXN BOLA1 FDX2
Column: 12935_2021_Article_2131.nxml--Gene_A
Caption: export at transcript levels in LIHC using the GEPIA2 database. As shown in Table **3**  The co-expression analysis was performed between LYRM4 and the proteins involved in mitochondrial Fe/S protein assembly and export at transcript levels in LIHC using GEPIA2 webp-valueLYRM4NFU1BOLA1BOLA3NFS1ACP1ISCA1ISCA2IBA57FXNFDX1LFDXRHSC20HSPA9GLRX5ABCB7NUBPLMFRN1MFRN2POLD1aPRIM2a

Paper: PMC8419973
